Paper: PMC5460276
Gene lists read by software from the paper's tables and supplementary files (Rummagene). Names were converted to human gene symbols, whatever the organism studied; row order is not kept.

Column: 41598_2017_Article_2889.nxml--Unnamed_0
Caption: of the HFD + P mice when compared to those fed HFD alone (Table **3**)  Ratio of expression of key genes involved in bile acid and cholesterol metabolism in the HFD+P group in relation to the HFD groupFXRFGF15SHPCYP7A1HMGCRNPC1L1ABCG5ABCG8ABCA1
Genes (8): ABCA1 ABCG5 ABCG8 CYP7A1 HMGCR NPC1L1 NR0B2 NR1H4
